Paper: PMC6433687
Gene lists read by software from the paper's tables and supplementary files (Rummagene). Names were converted to human gene symbols, whatever the organism studied; row order is not kept.

Column: JCMM-23-2280.nxml--Target_gene
Caption: affecting apoptosis‐related proteins to obviously influence chemotherapy sensitivity of OS cells (Figure 3, Table **2**)  MiRNAs involved in apoptosis avoidanceNot definedCCND1KRASEZH2HIPK3; KLF12HDAC4DTLAMPKα1Spry2BCL2L1KLF4BimPDCD4TWISTTAp73βAGTR1
Genes (10): KRAS AGTR1 EZH2 CCND1 DTL PDCD4 KLF4 TWIST1 HDAC4 BCL2L1
